Paper: PMC5896137
Gene lists read by software from the paper's tables and supplementary files (Rummagene). Names were converted to human gene symbols, whatever the organism studied; row order is not kept.

Column: 13148_2018_484_MOESM3_ESM.docx-0-Rhinitis_N_23
Caption: the GLI2 DMR was mainly associated with rhinitis in the FLEHS1 cohort (Additional file **3**)  Table S1. Overview of DMRs in various respiratory allergy subtypes versus controls in the FLEHS1 birth cohort. Table S2. Overview of DMRs in house dust mite cases versus controls in the FLEHS2 birth cohort. (DOCX 17 kb)
Genes (6): APOBEC1, GLI2, OPCML, GRAMD1B, ALOX12, MED24
